Paper: PMC8477001
Source: Rummagene, which extracts columns of genes from supplementary tables. Genes are given as human symbols even where the study used another organism, and not in the table's order.

Column: Table_6.XLSX-Overlap-3_UTR_shortened_genes_in_AGS_shCPSF6-1
Caption: ontology (GO) enrichment analysis, using PANTHER classification system (p-value < 0.001, FDR < 0.005)4 (**Supplementary Table 6**)  The list of genes with shortened 3′UTR shared by AGS shCPSF6-1 and shCPSF6-2 cells  Click here for additional data file
Genes (408): ABCC2, ABHD2, ABHD5, ABI2, ACAP2, ACSL3, ADAM10, AK4, AKAP10, AKIRIN1, ALCAM, ALG13, AMD1, ANAPC13, ANK3, ANP32E, APLP2, ARF4, ARF6, ARFGAP3, ARL5A, ARPP19, ASAH1, ASXL1, ATAD1, ATF1, ATF6, ATP1B1, BAG5, BCAS2, BCLAF1, BNIP2, BNIP3L, BTBD3, BZW1, C11orf58, C12orf75, C5orf24, C6orf62, CALD1, CALM1, CALR, CAMTA1, CAPRIN1, CAST, CCDC14, CCDC47, CCDC82, CCNA2, CCNL2, CCT5, CCT6A, CD59, CDC50A, CDC73, CDK1, CEP20, CEP57, CHORDC1, CIAO1, CISD1, CKS1B, CLMP, CNBP, CNN3, CNOT8, COL4A1, COX15, COX19, CPS1, CPT1A, CSDE1, CSTF2T, CTBP2, CTSB, CUL4A, CUL5, CXXC5, CYCS, CYP51A1, DAB2, DBF4, DCTD, DCUN1D1, DDX18, DDX21, DDX3X, DDX46, DDX52, DLD, DNAJA1, DNAJC10, DNAJC21, DNM1L, DSN1, DTL, EGLN1, EID1, EIF2A, EIF2S3, EIF4E, EIF4E2, EIF5, ELL2, ELOC, ENY2, ERLEC1, EZR, FAM168B, FAM91A1, FANCL, FAR1, FDX1, FGF2, FKBP2, FOXC1, G3BP2, GABPB1, GALNT1, GCLC, GDA, GDE1, GHITM, GLO1, GLRX3, GMFB, GNAI3, GNB1, GNG12, GNG5, GOLGA8A, GOLGA8B, GOLM1, GPR180, GRAMD2B, GRB2, GRSF1, GSPT1, H3-3B, HDGFL3, HERC4, HINT3, HLCS, HMGCS1, HNRNPDL, HNRNPH3, HNRNPU, HPS5, HSBP1, HSDL2, HSP90AA1, HSPH1, HTATIP2, IDH3A, IDI1, IER3IP1, IFRD1, IGF1R, IPO9, IQCB1, IRF2BP2, JAG2, JAZF1, KCTD12, KIAA1143, KIAA1549, KIF20B, KPNA3, KYNU, LAPTM4B, LIMCH1, LIMS1, LIN7C, LRIF1, MAP1LC3B, MAP4K5, MAP7, MAPK1, MAPK1IP1L, MAPRE1, MARCHF6, MATR3, MAU2, MBTPS2, MCFD2, MCMBP, MESD, MET, METAP2, METTL9, MLEC, MPC2, MRGBP, MRPL3, MRPS10, MTDH, MTF2, MZT1, NAA50, NAB1, NACC2, NCOR1, NDC1, NDFIP1, NDUFA5, NDUFAF4, NDUFB6, NEK2, NET1, NIPA2, NNT, NOLC1, NPAT, NPEPPS, NQO1, NRAS, NUCKS1, NUCLEOLIN, NUDT21, NXN, OAZ1, OSBPL8, OXCT1, PAFAH1B1, PAIP1, PANK2, PBK, PCCB, PCGF3, PCMTD1, PCYOX1, PDCD4, PDCL, PDIA6, PDS5A, PDXK, PFKFB2, PGAP4, PGK1, PGRMC1, PGRMC2, PJA2, PNN, PODXL, POFUT1, POLR2K, POP1, PPHLN1, PPIG, PPP1CB, PPP1R2, PPP2CA, PPP6C, PRDX3, PRPF38B, PRSS23, PSMA2, PTCD3, PTP4A1, PTPN1, PYROXD1, RAB10, RAB14, RAB2A, RAB7A, RABEP1, RABGGTB, RAC1, RAD1, RAN, RANBP2, RAP1B, RBM18, RBM25, RBM27, RBM39, RBM8A, RBMS1, RCN1, RDX, RFC1, RPA3, RPL9, RRP1B, RSRC1, RUFY2, SAR1B, SCCPDH, SCD, SCML1, SCO1, SCRN3, SDAD1, SDCBP, SEC22B, SEC24A, SEC62, SEL1L, SERBP1, SERP1, SET, SETX, SFXN1, SGPL1, SKIL, SLBP, SLC25A24, SLC25A5, SLC36A4, SLC38A1, SLC38A2, SMARCA5, SMNDC1, SNAP29, SNRNP48, SNU13, SNX4, SOAT1, SPIN1, SPTSSA, SRD5A1, SREK1, SREK1IP1, SRP72, SRSF10, SRSF11, SRSF3, SSR1, SSR3, SSX2IP, ST13, STAT1, STMP1, STS, SUB1, SUMO1, SUMO3, SVIP, SYNCRIP, SYNJ2BP, TAF1D, TAX1BP1, TBC1D15, TCEAL9, TCP1, TEAD1, TFRC, TIA1, TIMCC, TIMM17A, TMED10, TMEM106B, TMEM167A, TMEM184C, TMEM185B, TMEM245, TMEM267, TMEM39A, TMEM50A, TMOD3, TMPO, TNFRSF10B, TNPO1, TOMM20, TOPBP1, TPD52, TPP1, TPP2, TPX2, TRA2B, TRAM1, TRAPPC13, TRIM24, TRIP13, TTC3, TVP23B, TXNDC15, TXNDC5, TXNDC9, U2SURP, UBE2B, UBE2H, UBE2K, UBE2N, UBE2R2, UBE2V2, UBE4A, UBE4B, UBQLN1, UCHL5, UGDH, UGGT1, USP14, USP9X, VHL, VMA21, WBP11, WDR33, WDR36, WNK1, WWTR1, YAF2, YES1, YTHDF3, YWHAZ, ZFHX3, ZMPSTE24, ZNF148

Column: Table_6.XLSX-Overlap-3_UTR_shortened_genes_in_AGS_shCPSF6-2_cells
Genes (555): ABCC2, ABHD5, ACER3, ACSL3, ACSL4, ACTB, ACTN1, ACTN4, ACTR2, ADAM10, ADAM17, ADAM9, AGAP1, AHCYL1, AIDA, AK4, AKAP1, AKIRIN1, ALCAM, ALDH9A1, AMOTL2, ANKIB1, ANKRD10, ANKRD17, ANP32A, ANP32E, AP3M1, APLP2, APOL1, ARHGAP11A, ARHGAP35, ARID1A, ARPC5, ASPH, ATAD1, ATF1, ATG4A, ATP1B1, ATP1B3, ATP5F1E, ATRX, AZIN1, BAG5, BAZ1B, BAZ2A, BCLAF1, BMERB1, BMP6, BNIP2, BNIP3L, BRCC3, BZW1, C1orf198, C6orf62, CACYBP, CALD1, CALM1, CAMK2N1, CAND1, CANX, CASK, CASP6, CAST, CBX4, CCDC47, CCDC82, CCND1, CCT6A, CD59, CDC50A, CDK1, CDK6, CEP20, CEP57, CES2, CHMP3, CHMP4C, CHORDC1, CHSY1, CIAO1, CISD1, CKS1B, CLIP1, CMBL, CNDP2, CNN3, CNOT1, CNOT7, CNOT8, COG7, COL15A1, COL4A1, COPA, COX15, COX7A2, CPS1, CPSF2, CPT1A, CREB3L2, CRIM1, CSDE1, CTBP2, CUL4A, CXXC5, CYCS, CYP51A1, DAB2, DARS1, DBF4, DCUN1D1, DDX18, DDX3X, DDX46, DDX52, DEPDC1, DIS3L, DIXDC1, DNAJA1, DNAJC10, DNAJC21, DNAJC3, DNM1L, DPY19L1, DSN1, DTL, DYNLT3, EGLN1, EID1, EIF1AX, EIF2S3, EIF3A, EIF4E2, EMC1, EMP2, ENPP1, ENY2, EPAS1, EPB41L1, EPM2AIP1, ERH, ERLEC1, ETF1, EXOC5, FAAP24, FAF2, FAHD1, FAM107B, FAM120A, FAM204A, FAM76B, FAM81A, FANCL, FBXO21, FBXO33, FBXO45, FDX1, FGF2, FLVCR1, FOXC1, FOXQ1, G3BP1, G3BP2, GALM, GALNT1, GATAD1, GCLC, GDE1, GLCCI1, GLIPR1, GLO1, GLT8D1, GLTP, GNAI3, GNB1, GNG12, GNG5, GOLGA7, GOLGA8A, GOLM1, GPAM, GPATCH4, GRSF1, GXYLT1, H3-3B, HACD3, HDGF, HDGFL3, HERC4, HINT3, HMGCS1, HNRNPA0, HNRNPA3, HNRNPD, HNRNPH3, HNRNPR, HNRNPU, HNRNPUL1, HOXB7, HSBP1, HSDL2, HSP90AA1, HSPA1B, HSPH1, IDH3A, IER3IP1, IFI35, IFRD1, IGF1R, IKBIP, IL10RB, IL13RA1, IL18, IPO11, IPO7, IQCB1, IRF2BP2, IRS1, IRX3, ISG20L2, ITPRIPL2, ITSN1, JARID2, JAZF1, JUND, KCTD20, KDELR3, KHSRP, KIF14, KIF20B, KIF3B, KIF5B, KLHL8, KPNA3, KPNA6, L1CAM, LAMC1, LAPTM4B, LARP1, LIMCH1, LIMS1, LMAN1, LPGAT1, LPIN1, LRRC58, LRRFIP1, M6PR, MACROH2A1, MAGT1, MAP1LC3B, MAP4K5, MAPK1, MAPK1IP1L, MAPRE1, MARCHF6, MARCKS, MATR3, MBNL1, MCAM, MCFD2, MCM4, MCM8, MCMBP, MED14, MED31, MEF2A, MESD, METTL9, MFSD1, MID1, MIS18A, MMUT, MNT, MRI1, MRPL44, MRPS10, MRPS16, MSRB3, MSX1, MTDH, MTMR12, MTMR2, MYO10, MYO1C, MZT1, NAA50, NACC2, NAV1, NCAPD2, NCEH1, NCOR1, NDC1, NDFIP1, NEK2, NFATC2IP, NFKBIB, NIP7, NIPA2, NIPSNAP2, NOLC1, NPEPPS, NPTX1, NQO1, NR2F1, NR2F2, NRAS, NT5C3A, NUCKS1, NUCLEOLIN, NUDT21, NUP50, NUP62, NUTF2, OGA, OGFOD1, ONECUT2, OSBPL1A, OSBPL8, OSER1, OXCT1, OXR1, P3H4, PA2G4, PAIP1, PBK, PDIA6, PDS5A, PDXK, PFDN4, PGK1, PGRMC1, PGRMC2, PHACTR4, PHF20L1, PIGC, PLAGL1, PLIN3, PLPBP, PMEPA1, PNN, PNO1, PODXL, POGLUT1, POLR2K, POP1, PPP1CB, PPP1R2, PPP2CA, PPP2R1B, PPP2R5E, PPP6C, PPTC7, PRDX6, PRKCI, PRPF38B, PRPF4, PRPF40A, PRR11, PRSS23, PRXL2A, PSMD5, PTCD3, PTP4A1, PUM1, PURA, PUS3, RAB10, RAB29, RAB2A, RABEP1, RABGGTB, RALGAPB, RAN, RAP1B, RBAK, RBM18, RBM27, RBM3, RBM39, RBM41, RBM47, RBM8A, RBMS1, RCN1, RDH11, RDX, RETREG1, RHOB, RNF11, RNF13, RNF19A, RO60, RPL31, RPL6, RPS6KA3, RRM2, RRN3, RSL1D1, RSL24D1, RSRC1, RTN4, RUNDC1, RXRA, RYK, SCARA5, SCCPDH, SCD, SCML1, SCO1, SDAD1, SEC22B, SEC23A, SEC24A, SEC62, SEL1L, SEPTIN11, SEPTIN7, SERBP1, SERINC3, SERP1, SETX, SFPQ, SFXN1, SHCBP1, SKAP2, SKIL, SLC16A6, SLC2A6, SLC35E1, SLC38A1, SLCO3A1, SMAD2, SMDT1, SMIM13, SNAP23, SNU13, SOAT1, SPC25, SPIN1, SPOP, SRD5A1, SRP72, SRPRB, SRSF10, SRSF3, SSBP3, SSR1, SSR3, STK24, STMP1, STRBP, STS, SUB1, SUMO1, SUMO2, SUMO3, SYNCRIP, TAF1D, TAF5L, TARS2, TBC1D15, TBC1D8, TEAD1, TENT4B, TERF1, TFRC, THEM4, TIA1, TIAL1, TIMCC, TIMM17A, TIMP2, TMED10, TMED4, TMEM106B, TMEM123, TMEM167A, TMEM209, TMEM223, TMEM245, TMEM263, TMEM267, TMEM41A, TMEM43, TMEM59, TMOD3, TMPO, TNPO1, TNRC6A, TOB1, TOMM20, TOPBP1, TOR1A, TPD52, TPM4, TPX2, TRA2B, TRAM1, TRAPPC2, TRIM24, TRIM33, TRIP13, TSLIG3B, TSR1, TTC3, TUBD1, TUBGCP4, TXN2, TXNDC15, TXNDC9, U2SURP, UBE2B, UBE2G1, UBE2G2, UBE2K, UBE2R2, UBE2V2, UBE3A, UBLCP1, UBQLN1, UGDH, UQCRC2, USP10, USP13, USP14, USP9X, VAPA, VHL, VPS13A, WAC, WBP11, WDR33, WDR43, WDR82, WEE1, WNK1, WWTR1, XIAP, XPA, XPO1, YBX3, YIPF5, YME1L1, YTHDF3, YWHAZ, ZCCHC10, ZCRB1, ZDHHC2, ZDHHC9, ZEB1, ZFAND5, ZFHX3, ZFR, ZNF106, ZNF148, ZNF37A

Column: Table_6.XLSX-Overlap-Overlap
Genes (241): ABCC2, ABHD5, ACSL3, ADAM10, AK4, AKIRIN1, ALCAM, ANP32E, APLP2, ATAD1, ATF1, ATP1B1, BAG5, BCLAF1, BNIP2, BNIP3L, BZW1, C6orf62, CALD1, CALM1, CAST, CCDC47, CCDC82, CCT6A, CD59, CDC50A, CDK1, CEP20, CEP57, CHORDC1, CIAO1, CISD1, CKS1B, CNN3, CNOT8, COL4A1, COX15, CPS1, CPT1A, CSDE1, CTBP2, CUL4A, CXXC5, CYCS, CYP51A1, DAB2, DBF4, DCUN1D1, DDX18, DDX3X, DDX46, DDX52, DNAJA1, DNAJC10, DNAJC21, DNM1L, DSN1, DTL, EGLN1, EID1, EIF2S3, EIF4E2, ENY2, ERLEC1, FANCL, FDX1, FGF2, FOXC1, G3BP2, GALNT1, GCLC, GDE1, GLO1, GNAI3, GNB1, GNG12, GNG5, GOLGA8A, GOLM1, GRSF1, H3-3B, HDGFL3, HERC4, HINT3, HMGCS1, HNRNPH3, HNRNPU, HSBP1, HSDL2, HSP90AA1, HSPH1, IDH3A, IER3IP1, IFRD1, IGF1R, IQCB1, IRF2BP2, JAZF1, KIF20B, KPNA3, LAPTM4B, LIMCH1, LIMS1, MAP1LC3B, MAP4K5, MAPK1, MAPK1IP1L, MAPRE1, MARCHF6, MATR3, MCFD2, MCMBP, MESD, METTL9, MRPS10, MTDH, MZT1, NAA50, NACC2, NCOR1, NDC1, NDFIP1, NEK2, NIPA2, NOLC1, NPEPPS, NQO1, NRAS, NUCKS1, NUCLEOLIN, NUDT21, OSBPL8, OXCT1, PAIP1, PBK, PDIA6, PDS5A, PDXK, PGK1, PGRMC1, PGRMC2, PNN, PODXL, POLR2K, POP1, PPP1CB, PPP1R2, PPP2CA, PPP6C, PRPF38B, PRSS23, PTCD3, PTP4A1, RAB10, RAB2A, RABEP1, RABGGTB, RAN, RAP1B, RBM18, RBM27, RBM39, RBM8A, RBMS1, RCN1, RDX, RSRC1, SCCPDH, SCD, SCML1, SCO1, SDAD1, SEC22B, SEC24A, SEC62, SEL1L, SERBP1, SERP1, SETX, SFXN1, SKIL, SLC38A1, SNU13, SOAT1, SPIN1, SRD5A1, SRP72, SRSF10, SRSF3, SSR1, SSR3, STMP1, STS, SUB1, SUMO1, SUMO3, SYNCRIP, TAF1D, TBC1D15, TEAD1, TFRC, TIA1, TIMCC, TIMM17A, TMED10, TMEM106B, TMEM167A, TMEM245, TMEM267, TMOD3, TMPO, TNPO1, TOMM20, TOPBP1, TPD52, TPX2, TRA2B, TRAM1, TRIM24, TRIP13, TTC3, TXNDC15, TXNDC9, U2SURP, UBE2B, UBE2K, UBE2R2, UBE2V2, UBQLN1, UGDH, USP14, USP9X, VHL, WBP11, WDR33, WNK1, WWTR1, YTHDF3, YWHAZ, ZFHX3, ZNF148
